Paper: PMC10621069
Source: Rummagene, which extracts columns of genes from supplementary tables. Genes are given as human symbols even where the study used another organism, and not in the table's order.

Column: Table6.XLSX-SETA_SETE-GLM-Unnamed_1
Caption: Click here for additional data file
Genes (99): RPS12, POLE, GSTM2, CLCN1, CYP11A1, RLIM, RGS14, PURB, GALNT6, NRXN1, DCAF12, RAMP3, TTC9, PTGES3, ZIC4, GRM1, CGAS, EEF1B2, LEPR, KNSTRN, RPE, ASAH2, FUNDC2, DCAF12L1, TMED7, SH3BGRL, CENPF, PCSK5, NUDT3, TFAP2C, NLRC5, PEX10, SCEL, PBX1, NPW, RPS5, PRC1, GNAI1, POU3F3, PTPA, NXPH4, SELENOT, GRM3, ELOC, RAMAC, FBLN5, COG1, SLC26A4, MZT1, GLRB, USH1C, XIAP, ARL5A, SP8, TMX3, NUCKS1, MRPS14, UNC13D, TMX1, UBQLN1, COL18A1, SVIP, TOP2A, VIT, RO60, SLC18A2, SMIM15, UBE2D3, GABBR2, TMEM278, DBN1, FAM227B, PABPC1L, NCAPD2, MOCOS, TSPAN12, RPS27, FGF12, SET, GALK1, LPIN2, SDHAF3, ETF1, FAM174A, CRIM1, EOMES, INSM2, MYPOP, FAM186B, TLNRD1, PRKAR1A, GABRA3, ACTR10, UBAP2L, CNBP, KLHL4, CHRM5, DPF3, MKI67
